Source: Rummagene, which extracts columns of genes from supplementary tables. Genes are given as human symbols even where the study used another organism, and not in the table's order.

Genes (17): BCL3, HOXB7, EGR1, MAFF, NR4A1, KLF5, VDR, RING1, POU5F1, SRF, SOX17, CDK9, MYH11, MEF2B, KLF4, EGR2, PRDM1
Column: Table2.XLSX-工作表1-Supplement_Table_3_Expression_difference_of_CCN-related_promoters_in_LGG_vs_cerebral_cortex
Caption: Click here for additional data file

Genes (57): EXO1, CD8A, CLDN3, POLN, GPR146, CDH5, EIF4EBP1, ACAN, PRF1, TP53, HLA-E, ABI3BP, FANCA, CD2, CUL5, SLC3A2, RIPK1, PARP1, CDKN1A, CD44, MRE11, DDX4, CCL16, AMH, ACO2, FGFR3, B2M, AMBRA1, FOXF1, A2M, ANXA1, CCL5, VSIR, STK4, ACTA2, ARRDC1, PPP2R1A, CD40, ATM, IDO1, BAK1, ABL1, ALKBH2, CXCL10, COL10A1, PIK3CA, MAX, LIG4, TGFBR1, HSD3B1, AXL, NT5E, CHD8, BTLA, ACSL4, ZEB2, ESRP2
Column: Table1.XLSX-Supplement_Table_1-Unnamed_1
Caption: Click here for additional data file

Genes (56): CNRIP1, ERCC1, FAP, SELP, CNTN6, ALKBH3, ADA, TGFBR2, POLQ, PTEN, MLH1, STK3, MDM2, EGFR, GATA6, AKT1, CD274, PPP2R1B, ANXA10, ANGPT1, IFIT1, HSD3B2, CXCL10, GOT1, POLB, TPO, COL11A1, HLA-A, AKR1C1, ASPN, MGA, CD19, ADIPOQ, PLAT, LAG3, CLDN7, NDUFAB1, SOX17, BAX, ATR, APOL1, CDKN1B, LEF1, ACTG2, CD24, A2ML1, CNOT1, GZMA, FANCB, RIPK3, CD58, NBN, CD226, TP63, NHEJ1, VSIR
Column: Table1.XLSX-Supplement_Table_1-Unnamed_2
Caption: Click here for additional data file

Genes (58): SOX18, ATRIP, BCAN, RAD50, HLA-B, LGR4, ANGPT2, TAP1, IFIT2, AKT2, ADAM12, ACVR2A, ANGPTL2, MDM4, CDKN2A, ADK, AP2A1, ANXA11, CD70, MLH3, WNT7B, PROM1, CREBBP, ARNT, SAV1, ATP5MC1, CASP1, CD8B, SOX9, CLDN4, AHR, HLA-C, COL11A2, CXCL9, ADRA2A, MYO5B, ADAM10, TGFBR2, PGD, LGALS9, AKR1C2, CD27, LOXL2, FANCC, CTLA4, AOX1, MGMT, REV1, ERBB2, CCND1, MLX, APEX1, CD160, AEBP1, MLKL, ERCC2, GOT2, POLL
Column: Table1.XLSX-Supplement_Table_1-Unnamed_3
Caption: Click here for additional data file

Genes (53): ATP5MC2, CD28, CXCL2, APEX2, AKT3, CHEK1, ROR2, SYT11, MTOR, GZMA, ARSA, ADAM19, EP300, PGLS, IFIT3, CD244, HLA-C, ZBP1, CDH1, ACVR1B, ATM, COL12A1, PDCD1LG2, BGN, CASP3, FANCD2, ANXA13, TP53BP1, ICOSLG, CDKN2B, ACAD8, POLM, AKR1C3, AKR1B10, MLXIP, TNFRSF9, ANGPT4, CXCL10, AGXT2, ERCC4, LGR5, ERBB3, ADAM11, LGMN, PRKAA2, AP2A2, MSH2, AGRN, TWIST1, CDS1, L1CAM, REV3L, LATS1
Column: Table1.XLSX-Supplement_Table_1-Unnamed_4
Caption: Click here for additional data file

Genes (52): TAP1, IRF7, FEN1, XRCC2, ANXA2, FANCI, CDH1, ANGPTL1, CHEK2, AMPD1, COL13A1, ARSB, MLXIPL, CCL14, CDKN2C, SHPRH, AP2B1, HLA-DQB1, CHAD, PDGFRA, AKT1S1, CD40LG, NECTIN3, ATP5MC3, ZEB1, MSH3, CNN1, VIM, CXCL13, LATS2, AMBN, GZMB, NAP1L3, PRKAB2, LRP5, ACADSB, AAAS, CD274, SMAD2, CASP4, CASP8, HES1, ALOX15, PRKDC, ICOS, SLAMF1, ADAM12, TAGLN, ERCC5, ERBB4, PLAUR, AKR1C1
Column: Table1.XLSX-Supplement_Table_1-Unnamed_5
Caption: Click here for additional data file

Genes (51): XRCC4, TICAM1, LRP6, TGFBR3, SMAD3, CHADL, MNT, ANXA3, ISG20, CASP5, HES2, ALOX5, CD80, IRF6, SPOCK1, AKR1C3, COL14A1, ATF4, TAP2, AP2M1, AMPD2, TWIST1, ICOS, DEPDC5, TNFSF14, TDG, XRCC3, EGFR, FANCL, CXCL9, ADAM15, COL4A1, AIM2, GOT1, IFNG, ZEB2, RPS6KA3, HLA-DQB2, MOB1A, PRKAG2, TWIST2, PDGFRA, NDUFAB1, AMELX, MDC1, ANGPTL2, ERCC6, CTLA4, CCND1, MSH6, ATP5F1A
Column: Table1.XLSX-Supplement_Table_1-Unnamed_6
Caption: Click here for additional data file

Genes (47): DEPTOR, MMP7, MXD1, HES3, BARD1, PDCD1LG2, MOB1B, ALOX12, PDGFRB, ZEB1, ADAM17, SMAD4, ANGPTL3, HAVCR2, GNLY, ANXA4, MX1, IL11RA, A2M, DCN, SLAMF1, GOT2, PMS1, HLA-DQA2, SPINT1, CCND2, TNFSF15, AMPD3, POLE, ACLY, FANCM, CCN2, COL15A1, XRCC5, SOX2, RNMT, WNT5A, AKR1C4, LZTR1, CHMP2A, ASPA, ATF6, CDH2, ATP5F1B, TDP1, AMELY, PRF1
Column: Table1.XLSX-Supplement_Table_1-Unnamed_7
Caption: Click here for additional data file

Genes (46): CHMP2B, HES4, BLM, AP2S1, ATP5F1D, MXD3, MX2, AKR1A1, ANXA5, TBK1, GZMB, NDP, SULF1, APOA1, TOPBP1, TNFRSF18, PMS2, INPP4B, POLE3, LAG3, ERBB3, ATP5MC3, YAP1, ADAM18, CHRM3, COL16A1, BGLAP, ICAM1, TNFSF18, ANGPTL4, CTPS1, MET, APRT, CCL11, TIGIT, AGXT2, ZEB2, ATG10, UNG, POU5F1, EPYC, XRCC6, UBE2T, CCND3, TBX21, HLA-DQA1
Column: Table1.XLSX-Supplement_Table_1-Unnamed_8
Caption: Click here for additional data file

Genes (38): LAIR1, TNFRSF25, GPT, FGFR1, XPA, IL4I1, MXD4, ATG12, ITGA11, CGN, MX2, HLA-A, MAPKAP1, ANXA6, ESM1, UPB1, APOA2, HES5, COL17A1, CD70, PORCN, AKR1B1, ATP5F1E, WWTR1, PRKAA2, CHMP3, BRCA1, SLC25A4, TNFSF4, BMPER, ANGPTL5, RSAD2, CARS1, CCNE1, TREX1, POU3F2, IFNG, ADAM19
Column: Table1.XLSX-Supplement_Table_1-Unnamed_9
Caption: Click here for additional data file

Genes (38): MLST8, HEY1, SLC25A5, BSPH1, BRCA2, ALDOA, ANGPTL6, ATP5PB, COL18A1, APOA4, CHMP4A, OLIG2, ADAM2, CXCL9, CDK2, TNFSF8, IL12A, ATG16L1, XPC, IL33, CBS, FGFR2, ARG2, RSPO1, HLA-DMA, INHBA, FSTL3, FMOD, MXI1, TNFSF9, PRKAB2, TIGIT, TNFSF10, ANXA7, CAT, TEAD1, CLDN4, TNFRSF4
Column: Table1.XLSX-Supplement_Table_1-Unnamed_10
Caption: Click here for additional data file

Genes (35): ANXA8, FAP, TEAD2, CD44, HSPB1, COL19A1, BRIP1, CHMP4B, SLC25A6, APOB, ADAM20, CDA, CXCL12, ATP5F1C, ANXA1, SFRP1, MTOR, ALDOB, ANGPTL7, HAPLN1, PRKAG2, PRSS8, TNFRSF8, HEY2, IL12B, HLA-DOB, FGFR3, ID1, CDK4, MYC, ICOSLG, TNFSF9, ARG1, CDCP2, ATG16L2
Column: Table1.XLSX-Supplement_Table_1-Unnamed_11
Caption: Click here for additional data file

Genes (34): FGFR4, CILP, ANXA8L1, HEYL, NPRL2, HLA-DRB1, TLR2, AP1G1, MYCL, NES, ADIPOQ, ADAM21, KIR3DL1, VCAN, APOC2, ALDOC, SFRP2, CHAC1, ATG2A, IGFBP3, ASL, COL1A1, TNFRSF9, AREG, DCK, HAPLN2, EME1, IRF1, ATP5ME, CHMP4C, ABCB11, CXCL10, TEAD3, CDK6
Column: Table1.XLSX-Supplement_Table_1-Unnamed_12
Caption: Click here for additional data file

Genes (34): ATG2B, APOC3, TEAD4, OCLN, ABCA1, ASNS, RB1, KAT2B, ARTN, PRF1, POSTN, COL1A2, ADAM22, BMPER, HFE, MYCN, ATP5MF, DCTD, CISD1, AMY2B, PXDC1, ARL2, SFRP4, FLT3, GEN1, CYLD, ANXA9, PLA2G2D, CILP2, CHMP6, NPRL3, CD86, HAPLN3, TNFSF14
Column: Table1.XLSX-Supplement_Table_1-Unnamed_13
Caption: Click here for additional data file

Genes (31): HLA-B, HAPLN4, CACNA1A, COL5A2, ALK, COCH, BDNF, DGUOK, PTPN14, APOE, ATP5MG, AMY2A, ABCG5, C1QA, KDM5A, MARVELD2, STAT1, SFRP5, ATG3, PDCD1, CHMP7, E2F1, CS, ADAM23, SEMA7A, BMP8A, PDK1, ASS1, COL20A1, MUS81, ITGA2
Column: Table1.XLSX-Supplement_Table_1-Unnamed_14
Caption: Click here for additional data file

Genes (31): NF2, AMY1A, ABCG8, E2F3, SH3PXD2A, COL21A1, TBX21, BMP10, ATG4A, COL1A1, MAP7, CACNA1E, SOST, SAT1, RET, MX1, ATP5PO, COLQ, HSPG2, HLA-DRB5, PALB2, C1QB, NOTCH1, PIK3CA, DPP4, LAIR1, CXCL11, CYCS, APOM, ADAM28, DPYD
Column: Table1.XLSX-Supplement_Table_1-Unnamed_15
Caption: Click here for additional data file

Genes (29): WWC1, THBS2, NAGLU, NOTCH2, TNFRSF8, ATG4B, CACNB2, COMP, DBI, DPYS, ELANE, BMP15, HOOK1, RAD51, ADAM29, TAGLN, TAT, ROS1, IMPG1, TCF7L1, COL22A1, HLCS, PIK3CB, HLA-DOA, IL21R, C1QC, ATP5PD, FANCD2, HMOX1
Column: Table1.XLSX-Supplement_Table_1-Unnamed_16
Caption: Click here for additional data file

Genes (29): NOTCH3, TGFBI, RAD52, BMP2, ATG4C, ACADL, MARVELD3, GCLC, COL23A1, IMPG2, C1QL1, TAOK1, IL17B, ATP5PF, ARSB, ENTPD1, LOXL2, TLE1, CRELD1, CACNB3, BST1, HLA-DPB1, CD276, PIK3R1, GSDMD, TNFSF15, ADAM30, KIT, BCAT2
Column: Table1.XLSX-Supplement_Table_1-Unnamed_17
Caption: Click here for additional data file

Genes (28): IGF1R, ACADM, RBBP8, B3GAT1, ATG4D, TIRAP, BCAT1, TAOK2, PIK3R2, GCLM, TLE2, FN1, NOTCH4, DMAC2L, BMP3, ADAM32, TNS1, HLA-DRA, ENTPD2, KERA, GSDME, C1QL2, CRELD2, COL24A1, ACACB, TNFRSF9, TNFRSF14, BTD
Column: Table1.XLSX-Supplement_Table_1-Unnamed_18
Caption: Click here for additional data file

Genes (26): BSG, COL25A1, NTRK1, TLE3, TAOK3, IDO2, ACADS, ADAM33, GLS2, BMP4, BCKDK, CRIM1, IL33, TPM1, ENTPD3, LUM, ESRP1, B3GAT2, C1QL3, ATG5, ILF2, GZMB, ADCY1, PIK3R3, PCOLCE, MTHFD1
Column: Table1.XLSX-Supplement_Table_1-Unnamed_19
Caption: Click here for additional data file

Genes (27): GALNT3, BHMT, CRISPLD1, TLE4, OLFML2B, ACADVL, SDHC, ADCY2, NCAN, PPP2R1A, C1QL4, COL26A1, CD38, BMP5, B3GAT3, CD276, CX3CR1, PTGES, NRARP, ATG7, SLX1A, NTRK2, ENTPD4, CRB1, ADAM7, GPX4, HMGB1
Column: Table1.XLSX-Supplement_Table_1-Unnamed_20
Caption: Click here for additional data file

Genes (27): CCR8, CRISPLD2, GSS, CD40, PTEN, GPC6, BBOX1, ENTPD5, CTNND1, NYX, NTRK3, CTRC, ADCY3, COL27A1, ATG9A, CRB2, ADAM8, TNFRSF12A, ACHE, NDUFAF1, WIF1, PSEN2, TOP3A, HLA-F, BMP6, IL18, C1QTNF1
Column: Table1.XLSX-Supplement_Table_1-Unnamed_21
Caption: Click here for additional data file

Genes (27): HTRA1, LFNG, TNFSF12, ZNRF3, SOS1, ACACB, CBS, SCARB1, TNFRSF4, HMGCR, ADCY4, ADAM9, B3GNT2, RHEB, IL1A, CS, COL28A1, ATG9B, HLA-G, CCN2, ENTPD6, C1QTNF2, CRB3, OGN, ACLY, BMP7, ATP8B1
Column: Table1.XLSX-Supplement_Table_1-Unnamed_22
Caption: Click here for additional data file

Genes (27): GLRX, TNFSF14, CD14, ADAMDEC1, SCD, ATIC, CTNNB1, CLPS, GRB2, IL1B, CSF3, OMD, F11R, RICTOR, CMTM3, HSPB1, COL2A1, BMP8A, CNDP2, C1QTNF3, B3GNT3, CTHRC1, HLA-DMB, ADCY5, COX7A2L, ITCH, LLGL1
Column: Table1.XLSX-Supplement_Table_1-Unnamed_23
Caption: Click here for additional data file

Genes (27): COX5A, BAG1, ADAMTS1, B4GALT1, CTH, NCSTN, BMP8B, C1QTNF4, LRRC15, DVL1, CRYAB, RPTOR, CYP24A1, HHLA2, HLA-DPA1, GMPR, TNFSF4, PTPN11, NDUFAB1, OPTC, COL3A1, CCN1, LLGL2, ADCY6, ADGRG1, IRF1, BLNK
Column: Table1.XLSX-Supplement_Table_1-Unnamed_24
Caption: Click here for additional data file

Genes (25): C1QTNF5, BRINP2, ADAMTS10, HMCN1, COL4A1, AGPS, PODN, B4GALT2, DVL2, BAG3, COX5B, INTS6L, GMPR2, ADAMTS12, CYP27B1, BMP3, KRAS, RPS6, IRF2, LPCAT3, SPEN, CD244, CPS1, IFIT3, ADCY7
Column: Table1.XLSX-Supplement_Table_1-Unnamed_25
Caption: Click here for additional data file

Genes (25): C1QTNF6, ADAM12, PODNL1, ADCY8, CD274, CYP8B1, PLIN2, ADAMTS12, HRAS, MT1G, RPS6KB1, B4GALT3, GPX1, CRYM, COL4A2, JAG1, RETNLB, COX6A1, DVL3, CX3CL1, DMBT1, TP53, BRINP3, BAK1, SCRIB
Column: Table1.XLSX-Supplement_Table_1-Unnamed_26
Caption: Click here for additional data file

Genes (25): B4GALT4, TP63, BTC, COX6B1, COL10A1, CTRB1, HIPK2, COL4A3, DMP1, CSAD, NCOA4, ADCY9, IFIT2, BAX, GMPS, ADAMTS13, PRELP, NRAS, BMP5, STK11, C1QTNF7, FDXR, APH1A, FRAT1, HAVCR2
Column: Table1.XLSX-Supplement_Table_1-Unnamed_27
Caption: Click here for additional data file

Genes (25): COL4A4, FAT1, FRAT2, PFKFB1, FDX1, DACT1, BCL2, FBXW7, PRG2, C1QTNF9B, AIM2, PTGS2, TSC1, CDO1, COX6C, ISG15, GDA, CXCR2, CYB5A, C1QTNF8, B4GALT5, ADAMTS14, CD27, RIT1, DPT
Column: Table1.XLSX-Supplement_Table_1-Unnamed_28
Caption: Click here for additional data file

Genes (25): TSC2, ARAF, DSPP, SLC25A19, TNFRSF10D, CASP6, FAT2, HPRT1, B4GALT6, C1QTNF9, RPL8, BCL2L1, ADAMTS15, FZD1, FHL1, CBLN1, PRG3, BTLA, FASN, GLA, COL4A5, HIBADH, COL6A1, COX7B, OAS2
Column: Table1.XLSX-Supplement_Table_1-Unnamed_29
Caption: Click here for additional data file

Genes (24): CASP8, DHFR, FAT3, COL4A6, FZD10, ALDH7A1, ECM1, REL, BMP2, AHR, ADAMTS16, IMPDH1, NID2, B4GALT7, BECN1, THBS2, CD209, CBLN2, LGALS9, COX7C, BRAF, GNA11, PRG4, SAT1
Column: Table1.XLSX-Supplement_Table_1-Unnamed_30
Caption: Click here for additional data file

Genes (24): CBLN3, BID, GLB1, GNA14, SPOCK1, AMD1, SLC7A11, ECM2, HDAC2, AKR1C1, COL5A1, COX8A, IMPDH2, CLC, RAF1, FZD2, FASN, ANTXR1, CXCL14, FAT4, CASP9, ADAMTS17, TMIGD2, OAS3
Column: Table1.XLSX-Supplement_Table_1-Unnamed_31
Caption: Click here for additional data file

Genes (24): CD44, EDIL3, COL5A2, GUSB, SLC19A1, GPX4, SPARC, GNA15, CCL28, AK1, CD28, HDC, SPOCK2, FZD3, CLEC10A, MFAP2, ADAMTS18, COX11, CBLN4, BIRC5, DCHS1, FDFT1, AKR1C2, RAC1
Column: Table1.XLSX-Supplement_Table_1-Unnamed_32
Caption: Click here for additional data file

Genes (24): CXCL3, DCHS2, PPARG, FOLR2, BIRC6, SPOCK3, CCBE1, MAP2K1, COX4I1, CLEC11A, CALM1, GNAS, EFEMP1, TFRC, AKR1C3, CUL1, ADAMTS2, ADAMTS19, ODC1, FZD4, COL5A3, AK2, GSDMA, CD48
Column: Table1.XLSX-Supplement_Table_1-Unnamed_33
Caption: Click here for additional data file

Genes (24): GNB1, ALDH1L1, AKR1C4, BMP6, BNIP1, COL5A1, RFNG, GSDMB, COL6A1, AK5, CLEC12A, CYC1, SRGN, CD44, EFEMP2, FZD5, MAP2K2, BST2, TNFRSF25, TP53, DDC, CSNK1E, ADAMTS2, CCL1
Column: Table1.XLSX-Supplement_Table_1-Unnamed_34
Caption: Click here for additional data file

Genes (24): ALDH9A1, EGFLAM, CD40LG, GSDMC, BNIP3, OAS1, MAPK1, CYCS, MTHFS, COL5A2, GNB2, CLEC12B, CMPK1, AKR1D1, ADAMTS20, CCL11, CSNK1D, VCAN, CCL21, FZD6, COL6A2, NCOR1, EMC2, SLC25A12
Column: Table1.XLSX-Supplement_Table_1-Unnamed_35
Caption: Click here for additional data file

Genes (23): COL6A3, FZD7, CCL13, NCOR2, NF1, IL6, ADORA2A, ADAMTS3, BNIP3L, GLUD1, CXCL9, NOX1, ELN, ALB, AJUBA, GNB3, COL3A1, SLC25A16, CLEC14A, SLC25A13, SDHA, AIFM2, GUK1
Column: Table1.XLSX-Supplement_Table_1-Unnamed_36
Caption: Click here for additional data file

Genes (23): RASA1, ELSPBP1, GNB4, GPHN, VTCN1, NLRC4, COL6A5, TK2, SDHB, LIMD1, ADAMTS4, PHKG2, MFAP5, GLUD2, CLEC17A, CRYL1, AKR1B1, ATG101, PLA2G2A, FZD8, CCL23, CCL14, COL6A3
Column: Table1.XLSX-Supplement_Table_1-Unnamed_37
Caption: Click here for additional data file

Genes (22): IFIT1, QDPR, EMID1, SHMT1, SDHD, FBN1, DTYMK, ADAMTS5, CBL, IL6, GNGT1, NLRP1, DERA, CD160, HDAC1, WTIP, CLEC18A, COL6A6, CCL15, ABCD1, HSBP1, FZD9
Column: Table1.XLSX-Supplement_Table_1-Unnamed_38
Caption: Click here for additional data file

Genes (22): CLEC18B, ERRFI1, NLRP2, ALDH1A1, IFITM3, AMACR, ACO1, CD44, CALCOCO2, COL7A1, WNT1, DLD, NME1, ADAMTS6, SHMT2, TNFRSF18, NUMB, COL8A1, GNG3, EMILIN1, SLC25A10, CCL16
Column: Table1.XLSX-Supplement_Table_1-Unnamed_39
Caption: Click here for additional data file

Genes (22): CLEC18C, ADAMTS7, CCL17, DLD, GPC1, FTH1, PDGFRB, WNT10A, NLRP3, NME2, IL1RN, GNG4, TNFSF18, IL17RD, AGT, SORD, CAMKK2, JAG2, CBLB, EMILIN2, ETFA, COL8A1
Column: Table1.XLSX-Supplement_Table_1-Unnamed_40
Caption: Click here for additional data file

Genes (21): CLEC19A, STEAP3, CANX, ADAMTS8, MAML3, ETFB, IL17D, COL6A2, TNFRSF18, NME4, CBLC, GPC3, CCL18, EMILIN3, NLRP6, GNG5, WNT10B, COL8A2, ANGPTL3, DBH, SLC25A10
Column: Table1.XLSX-Supplement_Table_1-Unnamed_41
Caption: Click here for additional data file

Genes (20): GNG7, ANGPTL4, FH, NUDT5, INSR, SLC26A2, NLRP7, CCL19, BTNL2, COL9A1, MFNG, MMP2, IL27, GPC4, WNT11, CLEC1A, EYS, ADAMTS9, NFS1, CAPN1
Column: Table1.XLSX-Supplement_Table_1-Unnamed_42
Caption: Click here for additional data file

Genes (21): CIRSR, FBLN1, VSIR, ADAMTSL1, GPC5, WNT16, FSTL1, CLEC1B, IDH3A, INSRR, ACSL3, APOA1, FAH, CCL7, CAPN10, COL9A2, ENO1, GNG8, PNP, NOD1, CCL2
Column: Table1.XLSX-Supplement_Table_1-Unnamed_43
Caption: Click here for additional data file

Genes (21): CNTN1, WNT2, CLEC2A, CAPN2, ACACA, PPAT, ADAMTSL2, FBLN2, IL4I1, GPC6, IRS1, CD200R1, CCL20, PMP22, GNG10, IL1R1, NOD2, ENO3, COL9A3, IDH3B, APOA2
Column: Table1.XLSX-Supplement_Table_1-Unnamed_44
Caption: Click here for additional data file

Genes (20): MAML1, FOLH1, ADAMTSL3, PJVK, SOS2, CCL21, CXCR4, TNFSF4, CAPNS1, FBLN5, PEBP1, CLEC2B, GSTO1, MSRB3, APOA4, ENO2, GNG11, WNT3A, IDH3G, GART
Column: Table1.XLSX-Supplement_Table_1-Unnamed_45
Caption: Click here for additional data file

Genes (19): MAML2, APOB, PFAS, IDH2, GNG12, ADAMTSL4, CASP1, EXT1, CLEC2D, CCL22, WNT4, CD200, ZEB1, FBLN7, FTCD, SLC2A1, PLCG1, CALD1, SHC1
Column: Table1.XLSX-Supplement_Table_1-Unnamed_46
Caption: Click here for additional data file

Genes (20): NUMBL, SHC2, LDHA, NRP1, WNT5A, CASP3, APOC1, CCL23, FBN1, SLC2A3, PRKACA, SQLE, AXL, CLEC2L, GAMT, EXT2, GNG13, ADAMTSL5, PAICS, TGFB1I1
Column: Table1.XLSX-Supplement_Table_1-Unnamed_47
Caption: Click here for additional data file

Genes (18): PSEN1, FADS2, CLEC3A, FBN2, AEBP1, FBP1, CCL24, WNT5B, PYCARD, SHC3, GNGT2, LDHB, CASP4, APOC2, GATM, IFNGR1, AGT, ADSL
Column: Table1.XLSX-Supplement_Table_1-Unnamed_48
Caption: Click here for additional data file

Genes (19): IL9R, CASP8, APOC3, SCAF11, GCDH, FBP2, WNT6, PSENEN, SHC4, GNAI1, LDHC, GYPC, NFE2L2, LDLR, CCL25, FBN3, AMBP, CLEC3B, ATIC
Column: Table1.XLSX-Supplement_Table_1-Unnamed_49
Caption: Click here for additional data file

Genes (19): ADSS2, FGA, ASTL, CCL26, APOC4, KEAP1, CLEC4A, PFKFB1, WNT7A, LGMN, GCSH, BNC2, RBPJ, IL1RAPL1, RASGRP1, LDHAL6B, CCL2, GNAI2, TIRAP
Column: Table1.XLSX-Supplement_Table_1-Unnamed_50
Caption: Click here for additional data file

Genes (19): PFKFB2, APOE, WNT7B, GNAQ, FGB, VIM, IL11, NQO1, CAD, CCL27, CCR2, GLO1, TNF, CLEC4C, LPL, RBPJL, GLDC, BMP1, RASGRP2
Column: Table1.XLSX-Supplement_Table_1-Unnamed_51
Caption: Click here for additional data file

Genes (19): CD46, LRPPRC, PNLIP, CLEC4D, PFKFB3, UMPS, CCL28, GZMA, CSF1, RBX1, EMP3, NOX1, WNT8A, RASGRP3, C17orf58, FGG, GCGR, AMT, APOF
Column: Table1.XLSX-Supplement_Table_1-Unnamed_52
Caption: Click here for additional data file

Genes (17): ABCC1, DHODH, CD109, IL20RA, GCG, CLEC4E, LRP1, WNT8B, FGL1, ACER3, CDKN1A, RASGRP4, CCL3, SAP30, MDH2, CGA, PFKFB4
Column: Table1.XLSX-Supplement_Table_1-Unnamed_53
Caption: Click here for additional data file

Genes (17): SLC16A1, CELA1, FFAR1, RAPGEF1, CLEC4F, LRP2, WNT9A, SLC1A5, SKP1, FGL2, GNMT, CDKN1B, LPA, IL25, RRM1, CCL3L3, FGF21
Column: Table1.XLSX-Supplement_Table_1-Unnamed_54
Caption: Click here for additional data file

Genes (17): FN1, TNFRSF4, RAPGEF2, SNW1, GLUL, MCCC1, CCL4, ARF1, SLC2A1, CELA2A, CDKN2A, FMOD, SLC16A8, CLEC4G, RRM2, GOT1, WNT9B
Column: Table1.XLSX-Supplement_Table_1-Unnamed_55
Caption: Click here for additional data file

Genes (17): FNDC1, G6PD, CLEC4M, SLC2A2, CELA2B, RASGRF1, MCCC2, CTBP1, CCL4L1, SLC16A3, ARF3, CFLAR, GLS, TXN, AMER1, IL18, GAPDH
Column: Table1.XLSX-Supplement_Table_1-Unnamed_56
Caption: Click here for additional data file

Genes (17): PGD, CLEC5A, CELA3A, RASGRF2, ARNT2, CHMP2B, ILF3, NDUFA7, FNDC7, CTBP2, GAPDHS, APC, CCL4L2, MTR, TXNRD1, INS, GLS2
Column: Table1.XLSX-Supplement_Table_1-Unnamed_57
Caption: Click here for additional data file

Genes (17): FNDC8, FNTA, TYMP, CHMP4B, CLEC6A, ARNT, CCL5, SHMT1, CCL20, G6PD, ITPR3, IREB2, AXIN1, SLC25A32, NDUFC2, ADAM10, CELA3B
Column: Table1.XLSX-Supplement_Table_1-Unnamed_58
Caption: Click here for additional data file

Genes (17): MOCS3, ARSA, FRAS1, NDUFA12, APH1B, CCL7, TNFRSF12A, AXIN2, GPI, HMOX1, GCLM, CLEC7A, CLN3, KCNJ11, TYMS, FNTB, CPAMD8
Column: Table1.XLSX-Supplement_Table_1-Unnamed_59
Caption: Click here for additional data file

Genes (17): ADAM17, ACSF2, IL6ST, G6PC1, ABCC1, CPN2, CLEC9A, RCE1, CTSB, ARSB, NDUFB3, PRKAR1A, DKK1, GAS6, GCLC, UCK1, CCL8
Column: Table1.XLSX-Supplement_Table_1-Unnamed_60
Caption: Click here for additional data file

Genes (16): COLEC10, NDUFA6, HAO1, CXCL13, ICMT, GALNS, ARSD, CST1, MOCS2, UCK2, CTSD, CFC1, DKK2, GLDN, DLK1, PRKAR1B
Column: Table1.XLSX-Supplement_Table_1-Unnamed_61
Caption: Click here for additional data file

Genes (16): DKK3, UPP1, ARSL, GALK1, CFC1B, IL12B, MRAS, CST11, COLEC11, DLL1, NDUFB4, PRKAR2A, HMCN1, CTSL, HSD17B10, MTHFD2
Column: Table1.XLSX-Supplement_Table_1-Unnamed_62
Caption: Click here for additional data file

Genes (16): PLXNB1, TNFRSF8, HMCN2, HGD, COLEC12, DLL3, GALT, NDUFA13, MTHFR, CST2, DKK4, XDH, CX3CL1, PRKAR2B, ARSF, CHRD
Column: Table1.XLSX-Supplement_Table_1-Unnamed_63
Caption: Click here for additional data file

Genes (16): CXCR4, GSK3B, DLL4, MTRR, IL6R, CHRDL1, ASAH1, MAPK3, CST3, TK1, NDUFB6, IBSP, HNMT, CSPG4, PRKACA, GALE
Column: Table1.XLSX-Supplement_Table_1-Unnamed_64
Caption: Click here for additional data file

Genes (16): ITPA, BMPR2, CHRDL2, MMUT, NDUFB7, RNF43, HPD, ARHGAP35, CSPG5, SMPD1, CST4, DNER, IGFALS, GCKR, PRKACB, DAPK1
Column: Table1.XLSX-Supplement_Table_1-Unnamed_65
Caption: Click here for additional data file

Genes (16): AK7, ELFN1, TCF7, IGFBP1, QPRT, RASA2, DAPK2, IFNE, DTX1, CLCF1, NDUFB9, HAL, CST5, PRKACG, ACOT7, AGL
Column: Table1.XLSX-Supplement_Table_1-Unnamed_66
Caption: Click here for additional data file

Genes (16): IGFBP2, TCF7L2, CEL, GNS, NDUFA2, CST6, DTX2, UROC1, COASY, DDIT3, CNTF, PRKCA, NT5C, IL1RAPL2, ELFN2, RASA3
Column: Table1.XLSX-Supplement_Table_1-Unnamed_67
Caption: Click here for additional data file

Genes (16): IGFBP3, CRHBP, IL3RA, NDUFA3, CST7, DTX3, CYB5R3, GLCE, BDH1, NT5M, EMCN, CHD4, RASAL1, PKLR, IDO1, DIRAS3
Column: Table1.XLSX-Supplement_Table_1-Unnamed_68
Caption: Click here for additional data file

Genes (15): MARCKS, IGFBP4, GBE1, NDUFB8, NNMT, DLC1, INMT, CST8, DTX3L, GLB1, CRLF1, BMP4, RASAL2, ADSS1, FCN1
Column: Table1.XLSX-Supplement_Table_1-Unnamed_69
Caption: Click here for additional data file

Genes (15): FCN2, CRLF3, IGFBP5, DIO3, CCL24, UPP2, BHMT, CST9, NDUFB10, ENPP1, DNAJB1, RASAL3, DTX4, GYG1, MLX
Column: Table1.XLSX-Supplement_Table_1-Unnamed_70
Caption: Click here for additional data file

Genes (15): CRNN, NDUFB2, SPRED1, CST9L, GNPDA1, NT5C1A, IVD, DNAJB9, ENPP2, TNFSF13B, EGFL7, FCN3, PPP2CA, BMX, IGFBP6
Column: Table1.XLSX-Supplement_Table_1-Unnamed_71
Caption: Click here for additional data file

Genes (14): NDUFC1, CSF1, GPC1, IGFBP7, DRAM1, SPRED2, FREM1, NT5C1B, CCR4, CSTA, GCAT, CYP11A1, PPP2CB, ENPP3
Column: Table1.XLSX-Supplement_Table_1-Unnamed_72
Caption: Click here for additional data file

Genes (14): DUT, FREM2, CSTB, CKB, NDUFA1, IGFBPL1, IL2RA, CSF2, PLCB1, NAMPT, CYP39A1, EDEM1, SPRED3, GPC3
Column: Table1.XLSX-Supplement_Table_1-Unnamed_73
Caption: Click here for additional data file

Genes (14): CKM, DAB2IP, FREM3, NDUFB1, PLCB2, IL32, CSF3, CSTL1, NUDT13, IGSF10, PCCA, ACOT12, GPC4, EEF2
Column: Table1.XLSX-Supplement_Table_1-Unnamed_74
Caption: Click here for additional data file

Genes (14): GPC5, CSH1, PLCB3, EEF2K, POMP, NDUFS5, CTSA, CRAT, PCCB, TNFRSF10C, ANOS1, SHOC2, GPC1, CKMT2
Column: Table1.XLSX-Supplement_Table_1-Unnamed_75
Caption: Click here for additional data file

Genes (14): NDUFB5, IL22RA1, AGPAT1, PDXK, CTSB, GPC6, CSH2, KCP, CKMT1A, GPC2, NUDT1, B4GALNT1, PPP1CA, EGFR
Column: Table1.XLSX-Supplement_Table_1-Unnamed_76
Caption: Click here for additional data file

Genes (14): CSHL1, SCRIB, GPC3, RAP1A, NNT, MAPDA, LAMA1, CTSC, SLC2A1, KYNU, HSPG2, ACOX1, EIF2AK2, BMPR1A
Column: Table1.XLSX-Supplement_Table_1-Unnamed_77
Caption: Click here for additional data file

Genes (14): SLC2A2, CXCR5, PTGS2, CTSD, CTF1, EIF2AK3, ACOX2, DDX31, PIN1, AHCYL1, GPC4, NDUFS1, LAMA2, SLC7A5
Column: Table1.XLSX-Supplement_Table_1-Unnamed_78
Caption: Click here for additional data file

Genes (14): CX3CL1, CXCR3, LIAS, GPC5, LAMA3, NDUFV1, SLC2A3, PANK2, CTSE, EIF2S1, ENTPD7, KSR1, STK11, ACOX3
Column: Table1.XLSX-Supplement_Table_1-Unnamed_79
Caption: Click here for additional data file

Genes (14): GPC6, CXCL1, CTSF, NDUFS2, CAV1, IFNA8, ENTPD8, LAMA4, SYT5, LIPT1, SLC2A4, PANK3, EIF4EBP1, KSR2
Column: Table1.XLSX-Supplement_Table_1-Unnamed_80
Caption: Click here for additional data file

Genes (14): NFYB, IL17REL, PANK4, GSR, NDUFA10, GSTZ1, CXCL10, TALDO1, GREM1, LAMA5, PEBP1, EIF4G1, SLC2A5, CTSG
Column: Table1.XLSX-Supplement_Table_1-Unnamed_81
Caption: Click here for additional data file

Genes (14): GYG2, CREBBP, LAMB1, IFNB1, GRIFIN, ERBB2, CXCL11, ACP5, SLC45A2, LHPP, TKT, NDUFA9, ERF, CTSH
Column: Table1.XLSX-Supplement_Table_1-Unnamed_82
Caption: Click here for additional data file

Genes (14): LAMB2, CD36, VAMP2, NADK, AIMP1, NUDT15, PEA15, NDUFA5, HPX, ERN1, GYS1, CXCL12, CTSK, IFNAR1
Column: Table1.XLSX-Supplement_Table_1-Unnamed_83
Caption: Click here for additional data file

Genes (14): CDS1, LGALSL, MLXIPL, CXCL13, LAMB3, GYS2, NDUFS3, CTSL, NUDT16, AIMP2, PARP4, JAK2, ERO1A, TNFRSF1B
Column: Table1.XLSX-Supplement_Table_1-Unnamed_84
Caption: Click here for additional data file

Genes (14): CCL17, ITLN1, NDUFV2, ADIPOR1, HAS1, EEF1E1, IRS2, PTGIS, LAMB4, CXCL14, FADD, CTPS2, CDS2, CTSO
Column: Table1.XLSX-Supplement_Table_1-Unnamed_85
Caption: Click here for additional data file

Genes (13): HAS2, CXCL2, SUPT20H, CTSS, UGCG, MCCC1, PC, IFNL1, ITLN2, ADIPOR2, RRM2B, NDUFS8, LAMC1
Column: Table1.XLSX-Supplement_Table_1-Unnamed_86
Caption: Click here for additional data file

Genes (13): LGALS1, DCTPP1, GNG2, CXCL3, LAMC2, NDUFS7, CTSV, FAS, MCCC2, RBP1, IL16, HAS3, CETP
Column: Table1.XLSX-Supplement_Table_1-Unnamed_87
Caption: Click here for additional data file

Genes (13): LGALS12, IL33R, NUDT18, ADRA2C, MTR, LAMC3, CXCL5, HEXA, FKBP1A, RBP2, ACOT9, CTSW, COXFA4
Column: Table1.XLSX-Supplement_Table_1-Unnamed_88
Caption: Click here for additional data file

Genes (13): NUDT9, CTSZ, HEXB, RBP4, LGALS13, LGI1, ILK, CCNC, CXCL6, MAT1A, NDUFS6, CACNA2D2, FKBP1B
Column: Table1.XLSX-Supplement_Table_1-Unnamed_89
Caption: Click here for additional data file

Genes (12): LGALS14, CCL25, LGI2, ALDH6A1, FOS, UGT8, CXCL8, ARL2BP, EGLN1, SDC1, HMMR, NDUFV3
Column: Table1.XLSX-Supplement_Table_1-Unnamed_90
Caption: Click here for additional data file

Genes (12): LGI3, FOXO1, NDUFA8, BCHE, NDST1, SDC2, CXCL9, CACNA1C, ILDR2, MTAP, LGALS16, EGLN2
Column: Table1.XLSX-Supplement_Table_1-Unnamed_91
Caption: Click here for additional data file

Genes (12): GLP1R, LGALS2, CXCR1, FOXO3, EGLN3, LGI4, CIDEA, NDST2, DHH, MTRR, SDC3, NDUFS4
Column: Table1.XLSX-Supplement_Table_1-Unnamed_92
Caption: Click here for additional data file

Genes (12): OGDH, HK1, LGALS3, GAA, IL36RN, EBI3, SDC4, NAALAD2, AKAP5, ELANE, LRG1, CLOCK
Column: Table1.XLSX-Supplement_Table_1-Unnamed_93
Caption: Click here for additional data file

Genes (12): IL34, LTBP1, LGALS4, HK2, SLC5A6, CPNE1, KCNS3, EDA, GAA, NNMT, DLST, F10
Column: Table1.XLSX-Supplement_Table_1-Unnamed_94
Caption: Click here for additional data file

Genes (12): DLAT, NQO1, EGF, HK3, CPNE3, LGALS7, F12, TGFB1, GABARAP, LRP12, IQGAP1, LTBP2
Column: Table1.XLSX-Supplement_Table_1-Unnamed_95
Caption: Click here for additional data file

Genes (12): OAT, SLC23A1, EGFL6, HYAL2, LGALS8, F13A1, CPNE6, IFNG, KCNB1, PDHA1, LTBP3, GABARAP
Column: Table1.XLSX-Supplement_Table_1-Unnamed_96
Caption: Click here for additional data file

Genes (12): KCNG2, SLC23A2, F13B, IDS, CPNE7, OAZ2, LGALS9, GABARAPL1, EGFL7, LTBP4, IL19, PDHB
Column: Table1.XLSX-Supplement_Table_1-Unnamed_97
Caption: Click here for additional data file

Genes (12): LGALS9B, EGFL8, OAZ3, ACACB, ILKAP, F2, GABARAPL1, PDHX, MATN1, IDUA, GNB5, TCN1
Column: Table1.XLSX-Supplement_Table_1-Unnamed_98
Caption: Click here for additional data file

Genes (12): GABARAPL2, LGALS9C, PDK1, POMC, BMP2K, MATN2, F7, NUP160, TCN2, OAZ1, EPGN, RAPGEF3
Column: Table1.XLSX-Supplement_Table_1-Unnamed_99
Caption: Click here for additional data file

Genes (12): SLC19A2, DBT, LMAN1, EPO, F9, MATN3, PFKM, SNAP25, GABARAPL2, CLPS, CCR10, PDK2
Column: Table1.XLSX-Supplement_Table_1-Unnamed_100
Caption: Click here for additional data file

Genes (12): LMAN1L, BCKDHA, STXBP1, FAM20A, PDK3, PRSS1, PFKL, ILDR1, GAPDH, EREG, MATN4, COQ3
Column: Table1.XLSX-Supplement_Table_1-Unnamed_101
Caption: Click here for additional data file

Genes (12): GAPDH, FAM20B, COQ6, FASLG, BCKDHB, EPO, PRSS3, MBL2, PFKP, MEPE, PDK4, CACNA1D
Column: Table1.XLSX-Supplement_Table_1-Unnamed_102
Caption: Click here for additional data file

Paper: PMC9800986 (part 1 of 2)
